Paper: PMC6465122
Source: Rummagene, which extracts columns of genes from supplementary tables. Genes are given as human symbols even where the study used another organism, and not in the table's order.

Column: v1.xml-Table_3-gene_name
Genes (5): CALU, TFRC, SEPTIN9, EGFR, KRAS
